Paper: PMC8261504 (part 77 of 183)
Source: Rummagene, which extracts columns of genes from supplementary tables. Genes are given as human symbols even where the study used another organism, and not in the table's order.

Column: ADVS-8-2101458-s013.xlsx-S_Table_8_3_GSE21032-Unnamed_317
Caption: Supporting Table 8.3  Click here for additional data file
Genes (204): ABHD17A, ACP7, ACSL5, ACTA2, ALDH1L1, ALG13, ANKS1A, AP1B1, AP5M1, API5, ARFGEF2, ARHGAP5, ASH1L, ATAD2, ATP6V1H, AURKB, B3GAT3, BARD1, BCOR, BCR, BIRC5, BPIFB4, CADPS2, CBLL1, CCDC80, CD47, CD58, CDH2, CDO1, CENPB, CERK, CHCHD7, CHI3L2, CLDN1, COL4A5, CPNE8, CRABP2, CRLS1, CRMP1, CSRNP1, CSRP1, CTSB, CXCR5, CYP17A1, CYTH4, DCTN1, DDX3Y, DENND11, DGAT1, DLG1, DNAJC3, DZANK1, E2F5, EDEM2, ENO3, EOGT, EPHA4, ESR1, EYA4, FGF2, FKBP9, GABRA2, GATM, GBF1, GBP2, GINS1, GINS3, GON7, GULP1, H2AZ1, H2BC15, H4C3, HDAC9, HGFAC, HINT1, HNRNPAB, HNRNPDL, HPGD, HS3ST6, ICAM2, IGL, IL6R, INHBA, INKA2, ITGA3, ITGA7, ITGB8, JADE3, KCNE1, KDM3A, KIF15, KIF22, KLF7, KTN1, LIMK2, LMBRD1, LRCH3, LRPAP1, LYPLA1, MAGEA12, MAP1LC3C, MAPK14, MAST1, MICU2, MRPL55, MRPS2, MT1X, MTOR, MUTYH, MYH14, NBPF1, NEK9, NLGN4X, NOTCH3, NPFFR1, NR2F6, NRARP, NRG1, OLFML3, OR2H2, OR4A16, PAPPA2, PECAM1, PFKFB2, PGLYRP1, PGM3, PIGU, PLPP3, PLSCR1, PNRC1, POLG2, POLR2F, PRKCA, PRKD1, PSD3, PSMB5, PTN, PTTG1, RAB6B, RAD18, RAP2B, RASA2, RBM47, RBMXL1, RECK, RICTOR, RNASE2, RNF167, RNF4, RPS12, SAC3D1, SAMD4A, SC5D, SDHD, SEC24D, SEH1L, SEMA4A, SEMA4B, SEMA6D, SEMA7A, SERPINA9, SFPQ, SLC16A4, SLC22A17, SLC22A23, SLC22A4, SLC30A1, SLC39A14, SLC44A2, SLC6A12, SNCAIP, SPATA18, SPATS2, SRPK2, SSB, SYDE1, TACSTD2, TAT, TBC1D12, TCEAL4, TERF2, THAP12, TMEM131L, TMEM151B, TNF, TNFSF15, TOB1, TP53, TRAF3IP3, TRAPPC2, TRIB1, TTC39C, TUBE1, UBA52, UQCRC1, USP8, VIM, VMP1, VTA1, WNT1, XKR6, ZNF112, ZNF394, ZNF587

Column: ADVS-8-2101458-s013.xlsx-S_Table_8_3_GSE21032-Unnamed_318
Caption: Supporting Table 8.3  Click here for additional data file
Genes (200): ABCA12, ACTR2, ADAM23, ADAM9, ADAMTSL4, ADISSP, AGAP1, AHCY, AKAP10, AKAP13, ANK3, ANXA6, APOB, APPL2, ASAP1, ATP6V0E1, ATP6V1D, BEX4, BFSP1, BICDL1, BLNK, BLZF1, BTG1, C6orf15, CCN2, CD14, CD163, CD48, CDC25C, CDCA7L, CDK19, CDK2AP1, CDK3, CEACAM21, CELF1, CENPE, CIDEB, CLIC2, CMKLR1, COX7A1, CR2, CRACDL, CRIM1, CSRP1, CTH, CXCL1, CXCR5, CYB5R2, DAG1, DAPK2, DDOST, DENND5A, DPEP1, DYRK3, E2F3, EHBP1, EP300, ERBB2, ERN1, EXT1, EZR, FADS3, FAIM, FARP1, FECH, FOXP1, FSCN1, GABRQ, GADD45G, GATA2, GBE1, GGH, GGT1, GHR, GIP, GNA13, GNG12, GPCPD1, GPRC5A, GRN, GSTA4, GTF2IRD2, HAPLN1, HBP1, HEATR3, HERPUD1, HLA-DQB1, HMBS, HNRNPDL, HOXA13, HOXA9, HOXB9, HRK, HSD11B2, IDE, IL18, INF2, IPO8, IRF9, JUNB, KHDRBS3, KIF2A, KIF4A, KIT, LRRC42, LSG1, MAGOHB, MAP3K4, MAP4K4, MEAK7, MED21, MEGF9, MMP10, MRPL28, MYBL1, MYH9, NFKBIA, NOX1, NREP, NRXN2, OR4A15, OR4S1, ORC6, PCBP2, PCTP, PCYT1A, PERP, PFAS, PIH1D1, PIM3, PLBD1, PLEKHJ1, POLA1, POLR2A, PPP3CA, PRKCB, PSAP, PSMB7, PSMC1, PSMD8, PSMF1, PSTPIP2, PTPRE, RAB8A, RAE1, RARA, RERE, RIC8A, RMND5A, RNASET2, RPL17, RPS13, RPS15A, S100A10, SAMSN1, SCAPER, SEC23IP, SEMA6C, SERPINA5, SH3KBP1, SHTN1, SLC25A37, SLC26A4, SLC36A1, SLC7A1, SNAI2, SNRPD1, SNX10, SPTLC2, STXBP1, SYN2, SYT6, SYTL2, TEX2, TGOLN2, TMEM109, TMEM97, TMSB15A, TNFSF18, TOM1L1, TP53BP1, TRAK2, TRIO, TSHZ2, TUBA1B, UBA2, UBE2D1, UBE2K, UBE2T, UCK2, UQCRC1, USP15, USP18, ZBTB20, ZCCHC24, ZKSCAN2, ZNF22, ZNF250, ZNF264, ZNF566

Column: ADVS-8-2101458-s013.xlsx-S_Table_8_3_GSE21032-Unnamed_319
Caption: Supporting Table 8.3  Click here for additional data file
Genes (196): AAGAB, ABCC8, ABCG1, ACKR1, ACOT8, AHR, AIRIM, AKT2, AMBP, ARPP19, ASAH1, ATF3, ATXN3L, AUTS2, B3GNT2, C14orf132, CA13, CACNA1I, CALD1, CD24, CDC27, CDHR5, CENPU, CFAP299, CGN, CLDN3, CMC2, COX6A2, CPNE1, CRADD, CTSD, CUL4B, CXCR4, CYP2A6, DDIT4, DHX58, DHX9, E2F2, ELAC2, EMC2, EMP2, ETS2, EVX2, EZH2, FADS6, FBXW9, FGF2, FOXI1, FUT1, GCDH, GCK, GEMIN2, GHR, GLTP, GNAI2, GPD2, GREB1, GREM2, GRIA3, H2BC5, HELZ2, HLA-F, HNRNPAB, HOXA10, HOXB13, HSPA2, IER3, IFIT2, IFT25, IL1A, IL1R1, IL20RA, IL27RA, ITPK1, JMJD6, KCNMA1, KIF23, KLF4, KLHDC9, KLHL18, KNSTRN, KPNA1, LCP2, LGMN, LIF, LSM14B, LTBP1, MAGEB2, MBLAC2, MIER1, MMP1, MPEG1, MR1, MRPL3, MRPS12, MRPS16, MSC, MSX2, MT1F, MYLK, N4BP2L1, NAGA, NAMPT, NICN1, NINJ2, NIPSNAP3B, NME4, NRG1, NUP50, OCIAD1, OPA1, OR10W1, OR2T6, PAPSS2, PARG, PARL, PCMTD1, PDCD10, PDCD4, PDLIM1, PDZD2, PGAM1, PIGF, PLA2G1B, PLA2G7, PRDM1, PRDX3, PRKCD, PRSS3, PSG4, PSMC2, PTP4A2, PTPN1, PTPRU, RAB10, RAB1A, RGS19, RIOK1, RNF128, RPS12, RPS14, RRM2, RSRP1, RTL8C, RWDD3, SCG5, SCNM1, SCNN1A, SCRN1, SELL, SGO2, SHH, SIPA1L3, SIX6, SLC38A1, SLC39A6, SLC7A2, SLITRK5, SOCS2, SP140L, SPATA31G1, SPECC1, ST3GAL2, SYNJ2, SZRD1, TFDP1, TFPI2, TGFB1I1, TLL2, TMEM107, TMEM268, TMEM97, TNFSF4, TNNT2, TNRC6B, TRPC3, TULP3, TXNRD1, TYMS, UBE2C, UBE2E1, UBE2T, UBFD1, WDPCP, WFDC8, XPR1, YAP1, YPEL2, YWHAZ, ZBTB20, ZEB2, ZFP36, ZNF211, ZNF789, ZNF841, ZZEF1

Column: ADVS-8-2101458-s013.xlsx-S_Table_8_3_GSE21032-Unnamed_320
Caption: Supporting Table 8.3  Click here for additional data file
Genes (198): ABCE1, ABHD8, ACTG1, ACY1, ADCY3, ADCY9, AGBL2, AKR7A2, ALOX5, AREG, ARF6, ARG2, ARHGAP6, ARL5A, ASPHD2, ATP2B1, ATXN1L, BIRC5, BMP7, BNIP3L, BTN3A2, CACNG2, CAMK4, CAND1, CANT1, CDC25A, CDC5L, CDCA8, CELSR2, CEP41, CHST2, CLIC2, CNOT12, COL3A1, COLGALT1, CORO1A, CRTAC1, CSF2, CTH, DAG1, DAPP1, DCP1B, DENND2B, DEPDC1, DGAT1, DHFR, DNAH10, DPY30, DSC1, DUSP19, DYNLT2B, EBF3, EEA1, EEF2K, EN1, ENDOD1, ERBIN, ERRFI1, ESPL1, FADS3, FAM3A, FGFR1, FNDC3A, FNTA, G6PD, GADD45B, GALNT3, GALR3, GATA3, GDPD3, GPR171, GRK6, GTF2IRD2, HACD2, HEG1, HLF, HOMER3, HOXB2, HSPA5, ICAM2, IFI30, IGFBP1, INHA, JAM2, KCNH2, LAMP1, LARP7, LDOC1, LPAR1, LPP, LRFN4, LRRFIP1, LRRFIP2, LRWD1, LYPLA2, MAGI1, MAP2K3, MAP2K5, MARVELD3, MAST4, MCTS1, MELK, MEST, MFSD6, MUCL1, NBEAL1, NDUFAB1, NDUFS1, NEU1, NKG7, NOL7, NPRL2, OLA1, OR2AE1, OR4C13, P2RY12, P3H1, PBX1, PEG10, PGK1, PIK3CA, PLXNA1, POLG2, POLR3G, PRKCE, PRKRIP1, PRPSAP1, PSAP, PSMC3, PTPRS, PTTG1, PUF60, PUM1, RAB14, RAB31, RAB34, RAD23B, RALA, RBFOX3, RBM14, RCC2, RETSAT, RIC8A, ROCK2, RPS15, RRP7A, RUNX1T1, RUNX2, SAA4, SCN9A, SELENOH, SLC16A12, SLC16A7, SLC25A17, SLC26A9, SLC30A3, SLC34A1, SLC8A2, SOD2, SPTBN4, ST3GAL4, STEAP2, SZRD1, TBC1D16, TCTN2, TGFB1I1, TGFB2, TGFBI, THAP1, THBS4, TIMM23, TKFC, TLR6, TMEM50A, TNF, TNFSF8, TOR1A, TOR1AIP1, TPD52L1, TRH, TRPC4, TSPAN9, TTLL6, TUBA3D, TUBB1, TXN2, UBE2I, VGLL3, XPO1, YIPF5, ZC3H3, ZER1, ZMIZ1, ZNF22, ZNF44, ZNF473, ZNF513, ZNF92

Column: ADVS-8-2101458-s013.xlsx-S_Table_8_3_GSE21032-Unnamed_321
Caption: Supporting Table 8.3  Click here for additional data file
Genes (191): ABCC4, ABHD14A, ADH4, ADH5, ADRA2C, AKR1C3, AMIGO3, ANXA1, APLP2, ARAP3, ASCL3, ASS1, ATP11C, ATP2A3, ATP5ME, BDNF, BRIX1, BTAF1, CA1, CAAP1, CAPZA1, CCDC124, CCL4, CCL7, CCNB1, CCNB2, CDC25A, CEP135, CFAP43, CHEK2, CHRNE, CIMIP4, CLTA, CMAS, CNOT6L, CRACR2A, CSHL1, CSN2, CSRNP1, CTH, CXADR, DCTD, DDX10, DDX23, DHX35, DNAL1, DYNC1LI2, DYNLT2B, EHMT2, EPS8L1, ERMARD, FA2H, FABP5, FAF1, FAM107B, FAM76B, FBXO32, FDPS, FLII, GABARAPL1, GAL3ST1, GATA1, GBP1, GIGYF1, H2AX, H2AZ2, HIF1A, HK2, HLA-DOB, HMGCS2, HPRT1, ID3, IGDCC4, IL33R, INPP5E, IRAK2, ITGA4, JUN, KCNK1, KCNS3, KHSRP, KIF11, KIFAP3, KIN, LAPTM5, LARP1, LGALS8, LPCAT3, LPL, LRRC61, LY6E, MAFB, MAFF, MAPK9, MB21D2, MEGF6, MID1, MIMS2, MMP14, MMP2, MPHOSPH6, MRPL15, MTUS1, NASP, NCOA1, NDUFA2, NHERF1, NOS2, NRIP1, NRP2, NUDC, NUP58, OR4C12, OR4F16, P4HTM, PABPN1, PCSK7, PDE4DIP, PDK1, PEX19, PFDN2, PGGT1B, PIK3CB, PITX2, PLPP1, PLXND1, PNISR, PNMA2, POP7, PPIA, PRKCA, PRKCG, PRKCQ, PSIP1, PSMC4, PSMF1, PTPRO, PXYLP1, RAB36, RACK1, RBM38, RBM47, REXO4, RHOB, RILP, RIMS1, RNASE6, RNF149, RPL3, RPS15A, RPS27, RPUSD4, RRM1, RRP1B, SEMA4C, SGK1, SIX2, SLC16A1, SLC25A11, SLC26A4, SLC4A4, SLC5A9, SLC8A1, SMAD3, SP100, SRRM2, STMN3, SUCLA2, SYDE2, TAB2, TAF12, TBC1D9, TCEAL9, TEX19, TF, THBS3, TIMM8A, TM9SF1, TMEM120B, TNFSF9, TPSG1, TRPC5, UBE2C, UBXN4, UQCRC2, WEE1, WTAP, XRN2, ZBBX, ZBTB33, ZNF367

Column: ADVS-8-2101458-s013.xlsx-S_Table_8_3_GSE21032-Unnamed_322
Caption: Supporting Table 8.3  Click here for additional data file
Genes (192): ACACA, ACSL1, ACTN2, ACVR1B, AIMP2, AK2, ARFGAP3, ARHGEF6, ASAH1, ASAH2, ASNSD1, ATP11A, ATP6V0E2, B4GALNT1, BICRAL, BLVRA, BRD4, BZW2, C6orf132, CAMSAP2, CASD1, CCDC39, CCL17, CCNE2, CD24, CD37, CDH1, CDH11, CEBPA, CENPI, CENPV, CEP57, CFAP251, CHI3L1, CISH, CKB, CLPX, CRIM1, CRYZ, CST6, CTNNAL1, CYFIP2, CYP2D6, DENND2C, DIO2, DLG4, DTL, DUSP6, EEF1E1, EFNB2, EXOC7, FCGR2B, FGD3, FGL2, FUBP1, GAGE1, GBP1, GCSH, GOLT1B, GPR146, GPR88, GPRC5B, HPRT1, HSD17B11, HTR2B, IBTK, IL17RA, IMPA2, INSM1, IRAK4, ITPK1, IVNS1ABP, KAT2B, KLHL7, KLRD1, LAMA2, LARP7, LCN2, LDB2, LPIN2, LY6D, MAP2K1, MAP4, MASTL, MLXIPL, MMP12, MNAT1, MORN1, MRM3, MXRA7, NAGK, NAPG, NDEL1, NF1, NLRC4, NRP1, OR6C74, OR6N2, ORC1, OTUB2, PABPC4, PALLD, PALMD, PDHX, PDXK, PEX13, PHLDA2, PLK2, PLPP2, PMP22, PNRC1, PPIA, PPP1R18, PRG2, PRKCH, PRNP, PSMC5, PTPN11, PUS1, PVR, QRICH1, RAB11A, RABGEF1, RAP1GAP, RAP2B, RB1CC1, RDX, RELB, RHOA, RNF114, ROPN1L, RPP30, RPS16, RRP7A, RSF1, RSRC2, RUFY3, SAFB2, SAMD9, SCX, SEC24B, SERPINB9, SFRP1, SGPL1, SIX6, SLC43A1, SLC7A8, SLC8A3, SLCO1A2, SLCO3A1, SNAI1, SNAI3, SNN, SOCS6, SPARC, SPPL3, SPRR2B, SPRY2, ST3GAL2, STAT2, STMN1, SURF6, SYT2, TAMALIN, TFAM, TGFB1, TIMP1, TM7SF2, TMED9, TMEM131L, TMEM156, TMTC2, TNFSF13, TP73, TPO, TRAF1, TRAF2, TRAK1, TRIM59, TRPC6, TSLIG3B, TSPAN2, TUG1, UBE2M, UCP2, USP1, XBP1, XPO1, ZFP36L2, ZNF165, ZNF213, ZNF85

Column: ADVS-8-2101458-s013.xlsx-S_Table_8_3_GSE21032-Unnamed_323
Caption: Supporting Table 8.3  Click here for additional data file
Genes (192): ACVR1B, ADPRS, AHNAK2, AHSA1, AKR1C3, AKT1, AKT3, ALAS1, ALDH2, ALOX12, ANGPTL2, ANXA2, ARHGAP26, ARPC1B, ARPC3, ASAH1, ATG9A, ATXN7, AZIN1, BAG3, BCL2L13, BCL6, BHLHE40, BMERB1, BNIP3L, C11orf96, CD99, CDK1, CDK4, CDK6, CDKN2A, CEP152, CITED2, CNDP1, COA5, COA8, COL3A1, COPZ2, COQ3, CPSF1, CREBL2, CREBZF, CTNNB1, CX3CL1, CX3CR1, CXCL14, CYB561, DCN, DDX46, DLD, DNAI4, DOCK9, EDEM3, EML3, ENOSF1, EPB41L3, ERP29, EZH2, FAM156A, FANCF, FASTKD1, FLNA, FLOT2, FLVCR2, FOXM1, FRMD6, FXR1, FZD2, GINS4, GIPR, GLRX, GNAI1, GNB2, GNG11, GTF3C2, GUCY1B1, GZMM, H2BC18, HERC3, HMGN1, HMGN5, HOXA13, IGFBP1, IMMT, INAVA, IQSEC3, IRF1, ITGA2, JAK2, JUN, KAT2B, KDM4A, KIF13A, KIF4A, KL, KLF7, KLHL41, KNTC1, KREMEN1, KRT4, KRT80, KRTAP8-1, LACTB2, LATS2, LHX8, LLGL2, LXN, LYSMD2, MAP3K5, MON2, MOXD1, MRPL34, MRPS18A, MTERF4, MYADM, MYD88, NABP1, NAP1L1, NCOA1, NEDD9, NFATC2IP, NFKBIA, NIN, NIPAL3, NOVA1, NR1I2, OAS1, OR6C3, OR6K2, P3H3, PARVB, PCNP, PCNX2, PDE7A, PEBP1, PEMT, PENK, PER1, PGGT1B, PIP5K1A, POLR1E, PPIG, PPP1R3D, PRKCQ, PRR13, PSMC6, QSOX1, RAB11FIP4, RAP1A, RARA, RASEF, RELB, RESF1, RFC4, RHBDD2, RHBDF1, RMND1, RPL14, RPS17, S100A9, SCPEP1, SDHAF3, SEC22A, SHANK3, SLAMF1, SLAMF8, SLC16A7, SLC27A3, SLC2A1, SLC9A1, SMARCC1, SPHK2, SQSTM1, STMN2, SUFU, SULF2, TDRP, TGFA, TMBIM4, TMC5, TMEM184B, TNIK, TPM4, TRIM3, TRPM3, TTC3, TTLL13, U2SURP, VEGFA, VPS37D, YWHAE, ZNF273

Column: ADVS-8-2101458-s013.xlsx-S_Table_8_3_GSE21032-Unnamed_324
Caption: Supporting Table 8.3  Click here for additional data file
Genes (189): ABCA3, ACTL6A, AGPAT3, AHCY, ALDH7A1, AOAH, APEX1, ARHGAP27, ARK2N, ARSA, ATP6V1A, AURKA, B3GNT5, BCL6, BDP1, BPGM, C17orf58, C22orf39, C5orf22, CA10, CACNB3, CCDC50, CCDC91, CCNC, CD47, CD79B, CDC25A, CDK14, CFL2, CHMP1A, CHN2, CIMAP1B, CKAP5, CLCA4, CLEC16A, CNOT9, COL6A2, CPT1A, CTNS, CYBA, CYP2D6, CYP4B1, DBP, DNAJC3, DOK6, DPF2, DYRK3, EDRF1, EFCAB6, EHD1, EIF5AL1, EPS8L1, F11R, FAS, FAXC, FEM1B, FGB, FNBP1, FNTA, FRMD6, FSCN1, GCA, GCKR, GLIS2, GOLIM4, GTF2I, H3C6, HAGHL, HEBP2, HECTD4, HNRNPDL, HOATZ, HS6ST2, HSDL2, IAPP, ICE1, IFI30, IGSF3, IGSF6, IL22RA1, INPP5A, ISG20, ISG20L2, ITGB1, JAG2, JOSD1, JPH1, KATNIP, KCNK13, KIF11, KLK10, KLK11, LARP6, LDAF1, LEFTY1, LIMCH1, LRRTM2, MEF2C, MIA2, MLYCD, MRE11, MRPL34, MTERF2, MTX2, MYB, MYO10, NAMPT, NANS, NCK2, NECTIN4, NEK2, NEK4, NFE2L2, NKD2, NLN, NONO, NPL, NUP85, OR10A7, OR2G3, ORM1, OXSR1, PALM2AKAP2, PAX7, PCF11, PCGF5, PCOLCE, PLET1, PLK1, PNN, POLR3E, PPIF, PREX2, PRKAR2B, PRKCZ, PRODH, PRRX2, PSMD1, PTPRN, REG1A, RETSAT, RHOQ, RNASE1, ROBO1, RPS18, RPSA, RTN1, S100A13, SCIN, SCUBE1, SERPINI1, SLC1A1, SLC25A1, SLC35B1, SLC9A2, SMAD7, SMIM15, SNAP23, SNRNP48, SNRNP70, SOBP, SPINT2, SREBF2, SSX3, STAG1, STK17A, STXBP6, SUMF2, TCFL5, TET2, TFDP2, THBS1, THTPA, TNFAIP2, TNFRSF1A, TOP1, TRPC4, UFSP2, UPF3B, VEGFB, WBP11, WDHD1, WIZ, XRCC6, YWHAG, ZBTB43, ZCCHC10, ZNF302, ZNF362

Column: ADVS-8-2101458-s013.xlsx-S_Table_8_3_GSE21032-Unnamed_325
Caption: Supporting Table 8.3  Click here for additional data file
Genes (193): ABCD1, ABLIM3, ADIRF, AGPAT4, AKR1C3, ALDOA, ALMS1, ANXA6, ARF1, ARL13B, ASCC3, ASCL3, ATAD3B, ATP5PD, AURKA, BCHE, BORCS8, BPY2, CASP4, CD81, CDK1, CERS3, CES2, CHAT, CLEC2B, CMBL, COL18A1, COL21A1, CORIN, CRK, CSF1, CSNK2A2, CST3, CXCL1, CXCL14, CXCL3, CYP1B1, DCN, DGKD, DIS3L2, DNAJC22, DNPH1, DOCK5, EDARADD, EFNA1, EGLN3, EGR4, EIF2B4, EIF4E3, EPHX2, EZH2, FAAP24, FARP2, FBXL5, FCER1G, FIGNL1, FLRT2, FMOD, FTL, FZD6, G6PC1, GGCX, GLT8D1, GM2A, GNB4, GOLGA1, GP5, GPR12, GRSF1, GSTT1, GTF2H5, H4C11, H4C16, HADHA, HAGHL, HAUS4, HEG1, HJURP, IDH2, IFITM1, IFNGR1, IRF2BPL, ITGB7, IYD, KIAA0319L, KIAA1143, KIF11, KITLG, KLK3, LIAS, LIMA1, LIN7C, LRRIQ4, LSM3, LZTFL1, MAP2, MAP2K1, MAPKAPK2, MBIP, MED13L, METTL13, MIS18A, MNAT1, MPHOSPH9, MRFAP1L1, MYADM, MYBPC3, MYO5C, NARS1, NCAPD2, NDUFA7, NEDD9, NFKBIB, NHP2, NKX3-1, NOP58, NOS1AP, NPM1, NUDT5, OR14A16, OR2G2, OSGEPL1, PCMT1, PEG3, PHF1, PLAT, PLEKHB2, POLR2C, POMGNT1, POSTN, PPIP5K1, PPT1, PRC1, PRKG1, PRPF6, PRR4, PSMD2, PTCD3, PTGFRN, PTTG2, PUM1, RAB3GAP2, RAD23B, RAF1, RALBP1, RAMP2, RBMS2, RELB, RFX3, RORC, RPL19, RPS19, RPS9, RRM2, RUNX3, RYR1, SC5D, SELENOK, SERINC3, SERPINE1, SFPQ, SLC16A1, SLC25A30, SLC38A4, SLC9A3, SMG7, SMIM19, SOCS3, SPRR1A, SRF, SRSF11, STAT5A, STOM, TAF9B, TAOK2, TARS1, TBC1D2, TIMM44, TLR4, TMEM120A, TPK1, TRAK1, TTLL5, TWF2, USP48, VEGFC, VMA21, VWA5A, WBP2, ZDHHC23, ZFP90, ZNF30, ZNF708

Column: ADVS-8-2101458-s013.xlsx-S_Table_8_3_GSE21032-Unnamed_326
Caption: Supporting Table 8.3  Click here for additional data file
Genes (187): ABHD17C, ABI3, AGPAT2, AGPS, AHCYL1, ALKBH6, ALPK1, ANGPTL4, ANXA7, ARHGDIB, ARID4A, ASPM, ATIC, ATP2C1, ATP5ME, ATXN10, BIRC3, BMP5, BRCA1, BRI3BP, C2CD2, CACNA2D2, CALD1, CAPZB, CD160, CD84, CDH2, CDK17, CDK5RAP3, CDV3, CENPK, CFTR, CHIA, CHPT1, CHRNA3, CHTF18, CIITA, CILK1, CKAP4, CNOT8, COASY, COMMD4, CTAGE9, CTSS, CYTH3, D2HGDH, DAAM1, DAGLB, DAPP1, DCAF12L1, DDX1, DMAC2L, DNAJC2, DPH5, DST, ECI2, EEF1B2, EIF4E2, EIF5B, ELOVL5, ESYT1, ETFA, ETFB, FAM89A, FANCA, FBXO7, FCER1G, FMO5, FN1, FOLR1, GALT, GAS7, GCLC, GINS1, GLIS2, GNG12, GOSR2, GPX4, GRIN2A, GRK5, GRWD1, H2AC25, HSPA1A, IFFO1, IKZF1, INPP5A, INTS9, KCNK1, KDM4C, KIF4A, KLF10, KLHL2, KLHL35, KMT2A, LAMC1, LAPTM4B, LILRB2, LYSET, MAN1A2, MINAR2, MLLT10, MLPH, MMP12, MRPL36, MT1HL1, MYL10, MYO5A, NABP1, NASP, NCOA3, NDUFA11, NDUFC1, NKX2-2, NPC1, NPHS2, NUP50, NXT1, OPN3, OR10G2, OR2C3, OS9, OVOL1, PARP4, PCP4, PIK3CD, PIK3R1, PKP1, PLEKHM1, PLK2, PPFIBP1, PPP1R12A, PPP1R14A, PRKCI, PRKG2, PROM1, PROP1, PRXL2B, PSMD3, PTPN22, PTPRK, PXDN, RABGAP1, RABGAP1L, RAD51, RDH16, REX1BD, RPS20, SAA1, SERTAD4, SET, SF1, SLC12A3, SLC35F2, SLC7A2, SLC7A5, SLC9A5, SMO, SNRNP48, SNX22, SPATA32, SPMIP5, SRSF8, ST6GALNAC2, STK17B, STOM, SUCLG1, SUSD5, SYBU, TACC2, TCEAL5, TEC, TESMIN, TM9SF3, TMEM106C, TPP1, TUBA1A, UBAP1, UQCRC1, VCPIP1, VWC2, WDHD1, WDR45, WDR77, ZNF222, ZNF354A, ZNF493, ZNF551

Column: ADVS-8-2101458-s013.xlsx-S_Table_8_3_GSE21032-Unnamed_327
Caption: Supporting Table 8.3  Click here for additional data file
Genes (184): ABCA7, ABHD11, ACAD8, ACOT13, ADAMTS1, ADGRL1, ADORA2B, ANKRD13C, AP1G2, AQP6, ARHGAP39, ARID5B, ARL13B, ARPC5, ASB8, ATP12A, ATP2B1, ATXN2, BAAT, BATF2, BCL2L13, BCORL1, BEX3, BTD, BUB1, C11orf71, C2CD2, C3orf52, CACNG4, CASP9, CCNO, CD2BP2, CD47, CDS1, CELSR1, CENATAC, CENPA, CENPE, CEP350, CIB2, CMAS, COBLL1, COQ9, CSNK2B, CUL4A, CYB5B, CYGB, DCAF10, DGUOK, DIP2A, DNAJC13, EID1, EIF2B5, EIF3B, ELFN2, FAHD2A, FASLG, FBXO3, FGF1, FLRT3, FXYD5, GAL, GAS7, GPC1, GPR162, GRIN2A, GSTA4, GTF2F2, HBD, HMGB2, HNRNPA3, HOOK2, HR, ID1, IL4, INHBC, JAG1, KIAA1328, KLHL14, KLHL5, LAMP1, LILRB1, LPP, LSP1, LSR, LY6H, MAPK1, MBP, MCAM, MCL1, MEF2C, MELK, MFSD11, MID2, MIS12, MS4A4A, MSLN, MT1A, MT1M, MUC1, MYO6, NCK1, NEDD9, NFKB2, NME5, NPAS2, NPR3, NR4A3, NUDCD1, OR10H3, OR4C6, OR5V1, ORC1, OSBPL5, PALLD, PARP14, PHACTR1, PIGT, PLPP1, PMF1, POLR2I, PPDPF, PPP1R14A, PPP2R5E, PRG3, PRKCB, PRRC2B, PSMD4, PSMD6, PTGS1, RAPGEF5, RASGRP2, RASGRP4, RBKS, RCAN3, RGMB, RPAIN, RPL23, RPL23A, RPL3, RPS21, RTP4, RXYLT1, RYBP, SAR1B, SATB1, SERPINE1, SHMT1, SIRT5, SKP2, SLC11A1, SLC38A2, SLC4A11, SLFN12, SPP2, SST, ST6GALNAC3, ST8SIA1, SV2B, SYNCRIP, SYNGR2, TEDC2, TIFAB, TLE3, TLR1, TNNI3, TOM1L1, TRIM37, TSN, TUBB6, TYMS, UBN1, USP42, VPS4B, VWC2L, WASF1, WTAP, ZFAND6, ZNF184, ZNF296, ZNF398, ZNF574, ZNF616, ZNF775

Column: ADVS-8-2101458-s013.xlsx-S_Table_8_3_GSE21032-Unnamed_328
Caption: Supporting Table 8.3  Click here for additional data file
Genes (187): ACADSB, ACVR1, ADA, ADAR, ADH1C, AFG2B, AGPS, AIPL1, AKT1, AKT3, ALDH6A1, ANKRA2, APLP2, APTX, ARMC6, ASMTL, ATP11A, ATP2B2, AVPI1, BAHCC1, BCKDHA, BEX4, BIRC5, BMI1, BRCC3, CA2, CASP1, CCN4, CCNB1, CD36, CDC6, CENPM, CEP43, CHD7, CLCN3, CPE, CTTN, CYFIP2, DENND5A, DGAT2, DHRS7, DIPK2A, DKK2, DRGX, DSC3, DSCAM, E2F7, ECEL1, EFCAB3, EPOR, EPS8L2, ESCO1, ETV4, FAM120A, FBXO28, FER1L5, FICD, FSCN1, FUBP1, FZD2, GALNT11, GIMAP4, GJA3, GOLT1B, GORASP2, GRIK4, HACD1, HDAC10, HECTD4, HIVEP2, HLA-DMA, HSP90AA1, HSPB7, IFI44, IL7R, ILK, KCND2, LAIR1, LAPTM5, LMTK3, LRRC1, LTAP1, LTBP1, MAGEA3, MAGED2, MAN1A1, MAN1A2, MAPK3, MAT2A, MCM4, MKNK1, MORN2, MRPL11, MRPS12, MTX2, MYL9, NAA20, NAA38, NCK2, NDUFS2, NEIL1, NMT1, NOL8, NRIP3, NUP88, OR2B2, OR2T29, PAM16, PAQR4, PHYH, PIMREG, PKN2, PLPP3, PMS2, PNPLA2, POLE2, PROM1, PSG3, PSMD5, PSMF1, PSTPIP2, PTP4A3, PTPN11, PTPN22, RAB15, RAB28, RAB3B, RAG1, RASGRP2, RIC3, RNPEPL1, RPL24, RPL5, RPS23, RSBN1, S100A4, S100A8, SALL1, SAXO6, SERTAD3, SGO2, SGTA, SHC1, SIGLEC1, SLC12A1, SLC25A40, SLC25A53, SLC38A6, SLC40A1, SLC7A1, SLC7A8, SLIT2, SMIM20, SPATS2L, SPINT2, SSTR1, STK3, STPG4, STX6, TAF6, TCAF1, THUMPD1, TIMM8B, TMBIM6, TMEM183A, TPM4, TRAF5, TRAK2, TRAM2, TROAP, TRPM3, TTC39B, TTF2, TYW1, UBE2O, UPF3A, USH1C, USP8, VAT1, WFIKKN1, ZC3H13, ZFHX2, ZFTRAF1, ZNF250, ZNF395, ZNF468, ZSCAN20

Column: ADVS-8-2101458-s013.xlsx-S_Table_8_3_GSE21032-Unnamed_329
Caption: Supporting Table 8.3  Click here for additional data file
Genes (181): ABAT, ABCB6, ACACB, ACOT9, ADGRG3, ADGRL2, ADSS2, AFF1, ALDH9A1, AP1S3, ATP2C1, BHLHE40, C12orf56, C3AR1, CALB2, CBLN1, CDC20, CDH1, CHCHD7, CHML, CLIC6, COG5, CSHL1, CTPS2, CTSB, CTSK, CYP24A1, DDIT3, DERA, DERL2, DEXI, DNAH9, DPPA4, DPYSL4, DUS3L, DYNLT2, DZIP1, ECT2, EEF1D, EFNA1, ELMO3, ENTPD3, EPHA4, EWSR1, FABP5, FAM162A, FAM3B, FBLN7, FBXL20, FBXL5, FCER1A, FGF8, GAS2L1, GATD3, GEMIN8, GJB3, GJC1, GNG12, GP1BB, GPR153, GPR21, HDAC1, HDAC7, HMGCS1, HSP90B1, HSPA1B, IBTK, IL12RB1, IMPACT, IQGAP2, KAT6B, KCNMB4, KDM7A, L3MBTL3, LARGE2, LBR, LEAP2, LEKR1, LMOD3, LRPAP1, LRRK1, MAGOHB, MARK1, MASP2, MCM4, MLLT11, NAA50, NARS1, NFIA, NHLH1, NID2, NOP58, NUCLEOLIN, NUP155, NUP37, NXF1, OR10G3, OR1A1, P2RY1, PACC1, PI4KB, PIGV, PLD1, PLD3, PLEK2, PNISR, POLE2, POPDC3, PPID, PPIF, PPL, PPOX, PROM1, PSAT1, PSMD7, PXMP2, QTMAN, RAB12, RALGPS1, RAPGEF2, RB1, REEP5, RHOF, RNF141, RPL18, RPS2, RPS24, RRAS, RSPO1, RYBP, SAMM50, SEC62, SEL1L3, SEMA7A, SERTAD2, SHD, SKP2, SLC12A2, SLC16A11, SLC30A4, SLC44A2, SNAI2, SNCB, SPTB, SREK1, SSTR2, ST3GAL1, STARD8, STIL, STX17, SYNCRIP, TACC2, TADA2B, TAF1D, TCIRG1, TMBIM6, TMED3, TMED8, TMEM177, TMEM47, TMLHE, TNFRSF9, TOP2A, TP53, TRAK1, TRPV4, TTLL4, TUBA3C, TYROBP, UBE2T, UBE2V2, UCP1, USP18, VNN1, WFIKKN2, WWTR1, XCL1, ZNF160, ZNF594, ZNF626, ZNF74

Column: ADVS-8-2101458-s013.xlsx-S_Table_8_3_GSE21032-Unnamed_330
Caption: Supporting Table 8.3  Click here for additional data file
Genes (182): ABCB8, ACAA2, ACACB, ACO2, ACOX2, ACVR2B, ADAM19, ADI1, AHSA1, AK4, AMPD3, ANXA11, AP1AR, APPBP2, ARHGAP22, ARHGAP45, ARIH1, ATP5MG, ATP6V0E1, BCLAF1, BFAR, BMAL1, BMP6, BPTF, BRD8, CALR, CAV1, CDC25A, CDCA8, CDKN3, CDT1, CENPO, CEP15, CERK, CGNL1, CHST15, CIDEC, COG2, CXCL2, DAG1, DKK3, DMD, DSCAM, EHF, ELL2, ELOVL4, ENC1, EOLA2, EPB41, EREG, FGD6, FOXD3, FZD4, GABPB1, GAGE2C, GEMIN4, GJA1, GM2A, GMCL1, GPRC5B, GRK5, GSX1, H2AC25, HCRTR1, HDAC2, HIRIP3, HNRNPC, HSP90AA1, HTT, HYCC1, IER3, IFT140, IL18, IL2RA, INSL3, JUN, JUNB, KCNQ1, KIF1C, KLF10, KPNA2, KREMEN1, LEPROTL1, LINGO1, LPIN1, LSS, LYPD6B, LYZ, MAL, MAPK14, MDM2, MED30, MED8, MFAP3L, MLLT11, MREG, MSH2, MTSS1, MYCBP, MYG1, NASP, NDUFS1, NEK7, NFIX, NKIRAS1, NOAZFP, NPAT, NPC2, NRDC, NRIP1, NRXN1, NUP62, OR10H2, OR1D4, PCGF5, PEF1, PELI2, PFKFB3, PFKP, PLOD2, PLPP3, PPARG, PPFIBP2, PPIB, PPIL2, PRG2, PROC, PSMD8, PTEN, PTGER4, PTX3, PUM1, QPCT, RAB3D, RAB40B, RAD51AP1, RAI14, RFESD, RFX2, RNASE4, RNF44, RPA3, RPS25, SDHD, SEMA3D, SERPINH1, SF3B4, SH3BP4, SHISA2, SLC12A4, SLC16A6, SLC7A7, SLCO4A1, SNAPIN, SNTA1, SPARC, SPATS2, SPP1, SSBP2, SSR4, SSTR3, ST3GAL5, STEAP3, TBC1D9, TBCB, TFE3, TFRC, TGS1, TIMM8B, TMEM81, TNFRSF1A, TRAM2, TSPOAP1, TTC8, TUBD1, TUSC2, UBE2G2, UCP2, WIF1, ZDHHC18, ZHX2, ZNF706

Column: ADVS-8-2101458-s013.xlsx-S_Table_8_3_GSE21032-Unnamed_331
Caption: Supporting Table 8.3  Click here for additional data file
Genes (186): ACAN, ACTR6, ADAM30, ADM, AKR1B10, AKR1C1, ALDH7A1, ALDH9A1, ANKRD27, AP3M1, ARHGEF3, ASRGL1, ATP5F1C, AVPI1, BEX1, BHLHE23, BID, BLOC1S1, C5orf47, CACYBP, CAPN5, CCN2, CCNF, CCNT1, CD1B, CD28, CD69, CDC25B, CDH3, CENPU, CFAP53, CKAP5, COL8A1, CPM, CSTA, CSTF3, DCAF7, DDX10, DGCR6L, DNAJC6, DRAM2, DTL, DVL1, DYNC1H1, EGFR, EGR2, ESRRG, FADS2, FARSA, FKBP4, FLOT1, FSTL1, FUS, GATA6, GFI1, GLYR1, GPAM, H2BC18, HEXB, HMMR, HPF1, IFT81, IL1A, JMJD1C, KIF12, KIF2C, KLF11, KLF16, KLHL27, KPNB1, KSR1, LCP1, LPP, LRRC40, LSP1, LYRM2, MANEA, MBNL1, MED13, MICAL2, MIS18BP1, MRPL48, MSLN, MT3, MTARC1, MTCL1, MYH10, NAT1, NCAPG, NDRG1, NFIA, NFKB1, NIPAL1, NRG1, NUP93, ODC1, OMD, OR10H1, OR1D5, OSBPL1A, OXLD1, PAPSS1, PCOLCE, PDCD4, PDGFD, PDIA2, PES1, PGRMC1, PHETA1, PHETA2, PI4K2B, PIK3CG, PLAG1, PLAT, POU2F2, PPARG, PPP1CB, PPP4R3B, PROS1, PRR15, PSMC6, PSMD7, PSMD9, PTGS2, PTPRC, PTPRT, PTTG1, RAB14, RASAL1, RBBP8, RER1, RGS19, ROBO1, RPL19, RPS26, RPS8, RRM2B, S100A4, SAC3D1, SAP18, SCHIP1, SCN4A, SDF4, SDHA, SERPINB1, SERPINE1, SINHCAF, SIRT1, SLC11A2, SLC13A1, SLC22A2, SLC25A12, SLC25A39, SLC36A4, SLC38A10, SLC38A4, SLC4A3, SMAD4, SNX6, SPINT2, SRPRA, SSTR4, SSX1, STK17B, STOML2, SULF2, SYNC, TBC1D30, TLE5, TMCC3, TMEM167A, TRIM33, TSPYL4, UCK1, VASP, VIT, WDR62, WFS1, WNT1, XIAP, YIPF3, ZFAND6, ZFYVE28, ZMYND8, ZNF439, ZNF695

Column: ADVS-8-2101458-s013.xlsx-S_Table_8_3_GSE21032-Unnamed_332
Caption: Supporting Table 8.3  Click here for additional data file
Genes (179): ABCE1, ACOX1, ACYP1, ADCY10, AFF1, AGTR2, ANKFY1, ARL11, ARL8B, ARPC1B, ASAH1, ATP2A2, B4GALT3, BCL11B, BOK, BOP1, BRCA1, C10orf88, C8orf33, CALHM2, CAMKK2, CARD8, CBL, CCDC3, CCL13, CCNB2, CCND3, CD1C, CD300C, CD3E, CDC25C, CETN2, CHFR, CKS1B, CMC2, CORO2A, COX20, COX8A, CYP7A1, DAGLB, DCLRE1B, DENND1A, DLAT, DLGAP2, DLST, DNAJB2, DPP3, DSC2, DUSP6, EDN1, EGR1, EIF4A1, EIF4A3, ENAH, EZR, FAM219A, FGF3, FHIP2A, FMO3, FREM2, FTL, GBA2, GFPT1, GNMT, GPX4, GPX8, GSDMC, GSK3B, H2BC12, HBB, HCN3, HELLS, HEXB, HMGCR, HOXB2, HSPA5, HYDIN, ICMT, IGF2R, IL18RAP, ILDR1, IRAK3, ITGB1, ITGB8, KCNK3, KIF5B, MBNL1, MCAM, MED24, MFN2, MMAA, MN1, MORC4, MPI, MRPS15, MTHFD1, MX2, NCALD, NCEH1, NCOA4, NEK3, NMRK2, NPAS2, NUP85, OAS1, OAZ3, OR1E1, OR4C3, PAFAH1B3, PCSK7, PDGFD, PEG10, PHLDB2, PIAS3, PIK3R3, PIP4K2A, PKIB, PKNOX2, PLEKHB2, PLK1, POLM, PPWD1, PRKACG, PRKAR2B, PRR5L, PSMB6, RABEPK, RAD18, RALY, RBBP8, RFTN1, RHOJ, RMI2, RNASE2, RNASEK, RNPS1, RPS27, RUFY3, SACK1D, SCUBE1, SECISBP2L, SIAH2, SKAP1, SKIL, SLC14A1, SLC19A2, SLC25A20, SLC25A39, SLC36A1, SLC7A10, SMC2, SMURF1, SON, SOX1, SOX7, SPART, SSTR5, TARS1, TFAP2C, TIMP2, TIPIN, TLR7, TM9SF1, TM9SF3, TNC, TRH, TRIB2, TRIO, TSPYL4, UBE2L6, USP9X, VEGFB, WFS1, WNT10A, ZNF207, ZNF233, ZNF24, ZNF254, ZNF605

Column: ADVS-8-2101458-s013.xlsx-S_Table_8_3_GSE21032-Unnamed_333
Caption: Supporting Table 8.3  Click here for additional data file
Genes (180): ACOT13, ACSL1, ADGRF5, ADSS1, AFF1, AGR2, AHNAK2, AHR, AKT1S1, ALDOA, ANKRD40, APCDD1, AREL1, ARHGEF16, ARPP21, ATP13A4, ATP6V1G2, BBS1, BCAP29, BCL2L11, BCS1L, BET1L, BHLHA9, BLTP1, BRS3, BTG1, C1S, CAST, CCNE1, CCNT2, CCPG1, CCSER2, CCT7, CD7, CD84, CDC25A, CDC27, CDK13, CDK14, CDS1, CELSR1, CEP76, CEP95, CHMP3, CLDN2, CNN2, COQ2, COX7A1, COX7B, CPNE3, CREBL2, CSTF3, DAB2IP, DDA1, DHCR7, DHTKD1, DHX35, DKK1, DUSP14, EDN1, F2R, FADD, FAF1, FGF5, GBA3, GCLM, GGH, GJB1, GLE1, GLYR1, GREM1, H2BC12L, HENMT1, HMGCR, HMGCS1, IFI16, IFNGR1, IKZF4, IL6, INTS9, ITGA2, ITSN2, JUN, KIF14, KISS1, KL, KMT5A, KNTC1, KRT19, LPP, LRPAP1, LRRFIP2, MCM3, MCM4, MCRIP1, MELK, MINK1, MMP24, MMP9, MSH2, MSRB3, MYT1, NACC1, NASP, NHLRC2, NKX1-2, NLRP3, NR4A1, NRL, NUP58, OAT, OR1E2, OR1L1, PFKFB4, PIDD1, PIGR, PIK3AP1, PITPNB, PKP4, PLAUR, PLD5, PLPBP, PPFIA1, PRP4K, PSAP, PSMD10, RAB17, RAB40B, RAD51AP1, RBL1, RPS27A, RPS6KA1, RRP8, RUFY3, RUNX1, S100P, SCAI, SDHD, SEC24B, SEMA3A, SETMAR, SGCB, SKAP2, SLC15A1, SLC17A7, SLC25A47, SLC2A11, SLC46A3, SLPI, SNRNP40, SOAT1, SOCS6, SPARCL1, SPATA6, SPC25, SPOP, SRSF4, SSRP1, STIL, STXBP6, TERF2IP, TIMM10, TLE3, TMC5, TMEM101, TMEM158, TMEM205, TRIM26, USP14, VAT1L, VWA5B2, WARS2, WNT1, WNT10B, WWC1, YPEL1, ZCCHC9, ZHX1, ZNF195, ZNF548

Column: ADVS-8-2101458-s013.xlsx-S_Table_8_3_GSE21032-Unnamed_334
Caption: Supporting Table 8.3  Click here for additional data file
Genes (178): ACSL3, ACYP1, ADGRG2, AK5, ALDH3A2, ALYREF, ANGPT1, ANK1, ARL4C, ATF7IP, ATP5F1E, ATP5MC2, AXL, BBX, C1QBP, CACYBP, CAMK2B, CCR9, CD83, CDC14A, CDV3, CETN1, CIP2A, CKS2, CLCNKB, CLDN1, CNPY3, COL4A1, COQ8A, CPB1, CRADD, CST6, CSTPP1, CTSD, CXCL1, CXCL14, CYP4A11, DDHD2, DKC1, DNAJB2, DNAJC3, DSN1, DSTN, EBP, ECI1, EGLN3, EPHB6, ESR1, ESRP2, ETV2, EZR, FCN3, FEN1, FH, FOXJ1, FUBP3, GK, GNAS, GOLPH3L, GUCY1A2, H1-5, HERPUD2, HEXB, HINT3, HLTF, HNRNPU, HSD17B4, HTR1F, ID2, IFRD1, IFT122, IQGAP1, KIF15, L3MBTL3, LAMA3, LARGE1, LCE2B, LMO2, MAP3K20, MCM7, MEX3C, MLYCD, MPEG1, MRC1, MSH5, MTCH2, MTHFD2, MTIF3, MUC1, MUCL1, MYH11, NAXE, NCOA3, NCOA5, NEBL, NEFL, NNT, NR6A1, NTRK1, OAF, OR11A1, OR1G1, OXA1L, OXTR, PARD6B, PAXBP1, PCSK6, PDCD2, PDK2, PEX11A, PFN1, PLAGL1, PLAT, PLPP3, PLXNA1, PRCP, PRODH, PSMD11, PSMD6, PTPN12, PTPN22, RAN, RBM8A, RGS6, RIN3, RNF130, ROPN1, RPL12, RPS28, RTN4, SAMD4B, SDC4, SDF2, SEC23A, SEH1L, SF3B5, SFXN2, SHFL, SIK1, SLBP, SLC15A2, SLC25A10, SLC27A2, SLC2A5, SLC2A9, SLC4A3, SLC9D1, SMAGP, SMS, SSH1, SSU72, STING1, TAT, TIMM17B, TNFAIP3, TNFSF9, TRIB3, TRIM8, TSNAX, TSPAN8, TYMS, UPK2, USP16, VAMP8, VCAN, VPS13D, WNT10B, WNT11, WWP1, XCL2, YTHDC1, ZFTA, ZGRF1, ZMAT3, ZNF207, ZNF322, ZNF622, ZNF625

Column: ADVS-8-2101458-s013.xlsx-S_Table_8_3_GSE21032-Unnamed_335
Caption: Supporting Table 8.3  Click here for additional data file
Genes (177): ACTG2, ADCY3, ADGRG2, AGRN, ANP32A, APOBEC3G, APOC2, ARHGAP26, ARHGEF25, ARID4B, ARMCX2, ATIC, ATP5F1A, ATRX, BEND3, BMAL1, BNIP3, BRWD3, BUB3, CAT, CCBE1, CCN2, CCND2, CCP110, CD99L2, CDH19, CDK18, CDK9, CENPT, CHCHD10, CHST15, CIMAP1B, COL6A2, COPB2, CRYBG3, CYP1B1, CYSTM1, DAD1, DAZAP2, DGCR2, DPYSL3, DUSP1, EAF2, EBP, EFHC2, EFHD2, ESRP1, EZR, FAM216A, FBL, FEM1C, FLT3, FUS, FXYD3, GAGE4, GFRA1, GNLY, GOSR1, GPC6, H2BC12L, HECTD1, HIRIP3, HMGB2, HSPB8, IDH2, IFNA5, IFNGR1, IFRD1, IL18, IVL, JUN, KANSL2, KCNQ3, KIAA1217, KLHL12, KLHL17, LMO2, LRP8, LRRC47, LSM5, LTA4H, LXN, LZTS1, MAGEH1, MAMDC4, MAPRE3, MBOAT2, MCAM, MCMBP, MEGF9, MOAP1, MPC2, MPST, NDUFS8, NEK7, ODAD1, OR3A3, OR5L1, PCYT2, PDGFC, PELI1, PEX5, PGGT1B, PHF3, PIK3C2A, PIK3R1, PKN2, PLEKHA2, POM121, PPP1R14A, PPP2R5C, PRDX3, PRG2, PSMD12, PTP4A1, PTPRZ1, RAB11FIP5, RABEP1, RASA1, RECQL4, REL, RNF4, RPL38, RPS21, RPS29, RPTN, RTF1, S100A10, SEC23B, SEC62, SELENBP1, SERBP1, SHISA2, SIDT1, SKA2, SLAMF6, SLC12A4, SLC16A1, SLC25A20, SLC26A11, SLC35E2B, SLC6A17, SNRPE, SNX21, STAB2, STOML2, TAC1, TBC1D15, TCIM, TEPSIN, THUMPD1, TMEM106C, TMEM121B, TMEM40, TNK2, TRAF1, TRIM34, TRIP13, TRPC7, TSPAN13, TUBA1C, UBAP1, UBXN2B, UQCRC1, VAX1, VPS4A, WNT16, WWTR1, XPO1, YIPF6, YWHAB, ZBED6, ZBTB16, ZEB1, ZNF439, ZNF799, ZWINT
